Gene lists read by software from the paper's tables and supplementary files (Rummagene). Names were converted to human gene symbols, whatever the organism studied; row order is not kept.

Genes (8): ALB, COL1A1, COL4A1, COL3A1, TBP, TGFB1, GAPDH, ACTA2
Column: FSB2-39-e70541.nxml-TABLE_2-Gene

Paper: PMC11999059
